Gene lists read by software from the paper's tables and supplementary files (Rummagene). Names were converted to human gene symbols, whatever the organism studied; row order is not kept.

Genes (363): YDJC, PARP9, PIM2, HSD17B11, WASHC3, DCUN1D5, ALDOC, PARP3, SLC12A2, PRR15L, LRFN3, LGALS3BP, TTC39A, APEX1, OGDHL, ALDH1B1, HLTF, ASB13, MPI, LRPPRC, CUEDC2, ZNF581, PRR15, ZNF74, SLC27A1, RGS14, ANG, C1QBP, MUC1, H4C15, ASPHD1, LDLRAD4, CC2D2A, ACP3, KLK15, RPL18A, RPS13, HK1, BATF3, CHRD, AGT, DMBT1, ELL3, KRTCAP3, KCNN4, RPL18, LGMN, TMEM141, ITIH3, TUBB3, PEBP1, CHPT1, CRYM, RNF208, BEST4, SPIRE2, TMUB1, IRF8, AMACR, AKR7A2, ALDH1A1, PTP4A3, TSNAXIP1, RPS28, IL27RA, DMRT2, NDRG1, CCDC85B, NRXN2, MAMDC4, HOPX, COQ8A, RBFA, KLHL35, MRPS2, P4HA1, TBC1D22A, TSPAN12, PDK1, KCNK5, CNTNAP2, MRPL16, BCL3, RTBDN, EFTUD2, PIGZ, CFB, KCNMB4, VWA5A, AGXT, RTN4RL2, VIL1, LRIG1, MVB12A, EIF3D, STK32C, SPATA2L, GALM, PLA2G7, SERPINB1, IGFBP2, KREMEN2, F12, NME4, DPCD, TMEM52, MEST, KCNJ11, SPATC1L, RSAD1, PLCD1, RPS4X, TLL2, LARGE2, FAM3D, TSPAN33, CES3, SORBS1, CTAG1A, ACCS, TRIM59, C20orf141, ROM1, SRPK1, CRACR2A, ADPRHL1, TRIM24, SEZ6L2, DGAT2, DHDH, GPR160, EGLN3, ACSM3, DDX10, IGSF8, NPL, PFKM, RPLP2, ACOT1, GOLM1, CSKMT, THAP12, AK4, RPL13, HOMEZ, ACAT1, TNFSF12, CREB3L4, SLC29A4, SOCS3, STEAP3, LIPE, S1PR4, KLK12, CHCHD4, ZNF219, PCTP, ABTB3, ZNF629, PLEKHA4, GAGE7, TMEM43, ADA, LTA4H, TRAPPC6A, SLC51B, PCBP4, PSKH1, DPYSL3, VAV3, FFAR4, ZFPM1, RGMB, ACKR3, ABCB1, PDE4A, GAL, IFT46, DACH1, EDN2, MAP6D1, LRP4, CAPN5, ACTG2, LAGE3, NXPE1, SOX9, RNF186, ACADSB, RPUSD4, CHRNA7, ASIC1, FAM3B, NDRG2, RIIAD1, SLC27A5, SLC68A1, KLK11, COL27A1, ARHGEF19, ACOX2, DHRS4, BCKDHA, KAZALD1, PCCA, XAGE1A, RPS16, FAM174B, SKAP1, CD99L2, IGFLR1, CPNE7, NPRL2, RNPEPL1, ZDHHC24, NOL3, DNAJC18, CARD19, POLR1H, BAG2, ECSIT, APOC1, POLL, DENND2A, RPL28, FABP1, APCDD1, TRMT10C, IFT70A, GTPBP3, CDH15, SLC22A31, SPINK1, TTLL7, ZMYND10, THNSL1, THTPA, PRMT6, AGAP2, CCDC110, TMEM132A, ME3, ZNF358, GUCY2C, NRXN3, MYCBPAP, ZNF239, SNTA1, PCP4, BTG2, TLCD5, SDR42E1, IFIT1, REG1A, ACOT2, SIAE, ADGRG1, AIM2, ZNF485, LIFR, BSPRY, TEX19, CYTIP, SUGCT, CEMIP, ZNF691, TMEM37, C2CD4C, RNF135, NMNAT3, ACO2, TOMM22, REPIN1, RPS29, NUDT18, ID4, STEAP1, SATB1, PMP22, TRUB1, FZD5, NIFK, ESRRA, TSPAN7, GBE1, HYKK, LCP1, NINJ2, PDCD4, BRME1, SGO1, C11orf71, EPPK1, CYB5R1, SIPA1L2, DELE1, NDRG4, HACL2, H4C6, QSOX1, MPL, LOXL1, AKNA, NUAK2, IDH2, FAM184A, PHB2, TP53I3, NRAP, LIAS, PRUNE2, DHODH, B3GNT4, SAMD13, TOP1MT, ZNF572, FAM174A, IGSF5, RPS19, PRAC1, ANO7, VWA1, HEYL, TM7SF2, NARF, NFASC, RPUSD2, FBXL16, SERPINA1, H4C9, QDPR, MRPL10, RWDD2A, DBN1, CHDH, TBCA, COA4, CNFN, TSPAN31, MYBBP1A, RUBCNL, RPS5, H1-10, NNMT, TMEM25, METRN, CFTR, CEACAM6, LEF1, H3C10, AXIN2, GXYLT2, ZC3H8, IFI27L2, EDA, RCL1, RNASE4, RASL11A, ARHGAP22, GCA, OSR2, CGREF1, CCDC78
Column: mmc4.xlsx-All_Down-Unnamed_1
Caption: down-regulated (fold change ≥1.5, FDR ≤0.05) in clones 13–1 to 13–8 (Supplemental Table 1, **Supplemental Table 2**)  Supplemental Table 2Down-regulated genes on all chromosomes

Genes (432): NQO1, SLC7A6, USP47, MFGE8, CAP2, ITSN2, CNOT4, BDP1, NT5E, CLDN10, CLIC5, ECHDC2, HECTD2, AGPAT4, LHFPL4, EZR, IGF2BP3, NPC1, DOCK9, SPTLC2, SETD5, RNF112, PHLDA3, MID1, PRH2, KRT20, CPVL, MATN4, CXCL16, OSBP2, ERC1, ADAM32, TTC9, TAB3, MAP3K8, ARL17A, OSM, RBMS3, NDFIP2, MLPH, TGM1, LMO7, DZIP1, ZMYND15, CST6, TINAGL1, SAV1, SPRY2, DNAH12, PHKG2, IFNE, PXN, B4GALT1, MLLT11, CLCF1, C1orf116, PTPRR, PLCL2, KAT2B, ASAP1, ANO2, COL13A1, C1orf21, PLEKHH1, GNE, PDE8A, BDKRB1, B3GLCT, ANKRD18A, FSCN1, GPRC5A, CARD10, ABCA5, TMEM170B, FOXJ2, RAPGEF2, PIP5K1A, ENDOD1, UFM1, DUSP5, SEC14L1, CENATAC, PLAU, PLEKHM1, PRRG1, NEK11, PHYHD1, MACC1, CEP76, NHLRC3, NFIB, TRAF3, RHBDL2, SREK1, NR2E3, SPTB, CCDC144A, APLP2, C2CD3, NBPF11, NALF1, HOXB2, FGD4, TXK, DENND5B, MED1, PTPN14, SLC2A14, MB21D2, SNX9, SAG, KPNA3, RASGRF1, DDX17, LEPROT, SMG1, CCDC146, FBXW10, GUCA1B, HR, ARSJ, F3, ARHGAP29, PHKB, MEIS2, ZDHHC21, ZNF234, ENTPD4, TNFRSF6B, CAPN1, MYO5A, CCNA1, PARP4, GFPT2, PID1, AGRN, MAP3K14, PDLIM5, DSE, TEX38, DRC10, CYFIP1, RUFY2, DUSP6, CSF2, HERC5, TAC3, GSK3B, GAB1, ZIC5, DAPK1, LAMA5, RASGRF2, MCFD2, WNT10A, DPP8, HRH1, EBLN2, THBS1, AP3B1, NIN, NBEA, VGLL3, SLC25A20, ITGBL1, DGKA, STX11, CWC25, PAN3, SCEL, PDGFA, PLEKHO1, PTPRG, PKP4, MED13, NPFF, NEDD4L, TMOD3, QPRT, TMEM87B, ALG11, TAS2R10, SPAG9, BDKRB2, DOCK5, PLAUR, S100A16, LAMC2, LRCH1, FRZB, KLK10, CD177, AFDN, DIAPH3, ARHGAP42, MED9, ZMYM2, DEMA1, FOXO1, ULBP2, SLITRK1, CCDC169, TAF1, LACC1, PLS3, NUP58, KMT2A, SEMA5A, COA1, MDFIC, TPCN1, ATG16L1, LANCL3, WASF3, C15orf62, CTDSPL, MAGI1, DIS3L2, MPHOSPH8, SH3KBP1, RBMS1, RABGAP1, PPM1K, LCAT, GDA, TTC17, ZBTB43, ZDHHC20, TTC7A, KANK2, ALDH1L1, OLFML3, JAK1, SPTBN5, SP100, TIMP3, CYTH3, DCLK1, SASH1, USP43, HSPA6, PIWIL4, HIPK3, MAMLD1, FAM209A, NFKBIE, C6orf132, INTS6, TTLL5, GJA3, EPS8L2, ASAP2, SLC25A29, BAIAP2, SH2D5, MAB21L1, ITGAV, SYF2, DNAJC15, ARHGEF26, IGF2R, UBOX5, SDC4, RGCC, TCAF1, SLC3A1, STAP2, ATP6V1D, OPN3, ME1, TMC6, MPRIP, CPA4, TMSB4X, CYP1A2, ALPP, PPP2R2D, ZNF121, IGLL1, SEL1L3, WDR27, ITGA3, JAZF1, SLC2A3, WWC3, SERTAD2, FOXD1, RC3H1, SLC35G5, IGSF3, RBM26, SPEN, MAP4K5, MAFG, COCH, C3orf52, TMEM44, MYCBP2, AHI1, CFLAR, LPP, LRRC8A, WHAMM, TMEM39A, ABTB2, CALHM2, GOLGA6L6, DGCR8, POU2F1, ABLIM3, FMN1, DERL2, TUBGCP3, MYH3, CEP152, BCO2, HEPH, MINDY2, HOXB5, TRPV1, TNFRSF12A, AHNAK, WBP4, P3H3, NBPF9, DPF3, CHKA, LRRC73, EIF2AK3, NCBP3, PPP1R14C, TNRC6C, ARHGAP28, CCNYL1, IL32, SLC9D1, SCIN, RHPN2, KMT2C, KCTD1, RBPMS, CYB5R2, ATXN7, BTAF1, TEAD1, C6orf141, NEK3, ABHD2, PARD3B, EDN1, MACF1, HERC2, SPACA6, ASH1L, SNX29, SYNE2, FBP1, CHRNA10, FOXA2, FNBP1L, EHF, CRY1, SPART, DICER1, WWC2, HSPH1, SLC1A1, SLC46A3, FLNB, SLC12A4, SCARA3, NKTR, LRRC37A2, ANKRD36, IRS1, MRC1, WDFY2, FAM25A, ABCC4, SUPT20H, AASS, STX1A, RHOF, ARSG, GXYLT1, HOXB3, UGGT2, UGT1A6, ITPRIP, YOD1, ARL4A, CPAP, EP400, DNAJC3, TSPAN2, ARHGAP31, METTL21A, TNFRSF21, RHOD, GOSR1, CDKN2B, HDAC10, SPRED2, SEMG1, IL15, GM2A, PAGE5, EXOC6B, PHLPP2, ASPH, CDADC1, ABCG2, ELF4, DNAJC16, ASCC3, ATAT1, TNNC1, KRTAP3-1, RAB3IP, ITPRID2, LTB, PALS1, ANXA1, SEC61A2, RAB3GAP1, VASP, KCNK1, ESF1, CEP89, SPDYE3, FGFR3, MICAL2
Column: mmc3.xlsx-All_Up-Unnamed_1
Caption: and 379 were down-regulated (fold change ≥1.5, FDR ≤0.05) in clones 13–1 to 13–8 (**Supplemental Table 1**)  Supplemental Table 1Up-regulated genes on all chromosomes

Paper: PMC6551473
